Paper: PMC9346962
Source: Rummagene, which extracts columns of genes from supplementary tables. Genes are given as human symbols even where the study used another organism, and not in the table's order.

Column: v1.xml-Table_1-Gene
Genes (42): ACSM1 ASMT ACSL3 GSTA3 ACSM2B BAAT GSTP1 GALNT1 KYAT1 GSTM5 CHST7 GALNT4 GSTM4 GLYAT INMT AS3MT COMT GSTK1 CES1 GAMT CES3 GSTA4 DDOST EPHX1 GSTO2 HNMT GSTT1 GSTM2 EPHX2 GSTA5 ACSL1 CES2 GNMT GSTA1 AANAT CES5A GSTM3 GCNT1 GSTO1 AGXT ACSL4 ACSM3

Column: v1.xml-Table_1-Gene_1
Genes (42): XDH SULT1C2 MGAT2 SULT2A1 SULT1A1 NQO1 NAT1 UGT1A9 SULT1E1 SULT1A2 SULT1C4 UGT2B10 SULT2B1 UGT2B4 MGST1 UGCG SULT4A1 UGT2B28 UGT3A1 MGST3 UGT1A1 SULT1C3 MGAT1 POMGNT1 PTGES TST NAA20 NQO2 UGT1A4 MGST2 SULT1B1 PNMT UGT2A3 UGT2B7 SULT6B1 UGT2A1 UGT2B17 UGT8 NAT2 NNMT TPMT SAT1
